Source: Rummagene, which extracts columns of genes from supplementary tables. Genes are given as human symbols even where the study used another organism, and not in the table's order.

Genes (59): ATF2 BATF BCL11B BCLAF1 CBFB CBX5 CD74 CDK8 CEBPB CTCF ESR1 ETV6 FOXA2 FOXM1 FOXP1 HDAC1 HDAC2 HDAC6 HES1 HMG20A HOXA9 IKZF1 IRF4 JUNB JUND KDM2B KLF6 LARP7 LYL1 MEF2A MEIS1 MTA3 MYC NFATC1 NFIC NFKB1 NFKB2 NKX2-1 NR2F2 NR3C1 PML POLR2A PPARG RELB RUNX1 RUNX3 SCRT1 SETDB1 STAT2 STAT3 STAT5A SUMO1 SUMO2 TCF12 TCF4 TRIM28 ZBED1 ZNF736 ZNF75D
Column: 12903_2022_2500_MOESM1_ESM.docx-0-Factor
Caption: Supplementary Table S1 Potential transcription factors of 17 metastatic-specific enhancer-regulated DNA repair-related genes

Paper: PMC9636648
